Paper: PMC10210144
Source: Rummagene, which extracts columns of genes from supplementary tables. Genes are given as human symbols even where the study used another organism, and not in the table's order.

Column: Table_1.XLSX-human_pain-Unnamed_2
Caption: selected the output of genes with expression percentages greater than 5%, as shown in **Supplementary Tables S1, S2**  Click here for additional data file
Genes (525): FABP7, LPAR3, CACNA1B, KCNJ6, CSNK1E, PER1, LYN, NOS2, HINT1, RABGGTA, PTGES, KCNK10, KCNT1, LYST, ALOX5, PRKCB, YWHAZ, LXN, ATP6V1B2, JUN, PRKCG, PRKCD, PPP3CA, TPH2, SCN3A, EDN1, IKBKB, DDX24, CHRNA6, P2RX3, TNXB, CCK, RAMP1, IFNGR1, PRKACA, ITGAM, ACHE, CAT, PTGIR, PLA2G4A, ATP6V1A, NFKBIZ, CYBB, KCNK9, CX3CL1, NGF, COMT, RET, TAP1, SLC6A13, PRNP, DBI, TRPC3, HMOX2, SLC17A6, ADCY1, CD38, DHX16, NFIL3, EGR1, SEMA6A, GPX4, HRH1, PPP3R1, NOX4, FRMPD4, CX3CR1, KCNIP3, IKBKE, PTGFR, CCDC68, SLC12A2, GLA, MC1R, CPNE6, ABCC4, HCN1, KRAS, BACE1, TAC1, OPRM1, ATP1A1, RGS9, RPS6KA3, DAB1, FAAH, DTNBP1, MAPK14, GABRA2, IL33R, GJA1, PRKAR1B, GRIN1, VPS4B, RGS2, CHRNB2, STX1A, TRPM3, SOX11, P2RX4, ATF1, NBL1, ADORA1, ASIC3, BLOC1S6, PTGER4, RXRB, PDGFB, GRIN3A, MDC1, KCND2, GNAQ, S100A10, CD4, APOE, GCH1, IL2RA, PTGDS, CACNA2D1, PRLR, DDR1, RAD52, EFNB1, IER3, PRKAG2, MAPK11, DUSP6, TMSB10, OPRL1, CD40, SHISA9, CHRM3, LRP1, SPARC, EPHB2, UCHL1, GAL, HCN2, MAOA, CACNA2D3, HRH2, NR2F6, STAU2, MGLL, BACH1, LYNX1, MAPK9, FLRT3, RAP1A, PTGDR, NFE2L2, CAMK2B, SPP1, MIF, CHRM5, PPP3CC, CACNA1A, ANXA2, POR, ESR1, PPARA, GRIN2B, CTSD, SLC12A6, EDNRB, GABRB2, EPHB6, MSN, OPRD1, EPHX1, IL6, GAP43, PLCG1, TLR4, PPT2, FLOT1, CD55, KLKB1, GLRA3, CASP6, TUBA4A, KCTD17, S100B, RELN, NRG1, TRPM8, SCN10A, TAMALIN, MAP2K3, CREB1, IL31RA, BDKRB2, SLC17A7, CACNA1H, NPY1R, PTPRZ1, NPTX1, PIP5K1B, TNFRSF1B, KLF7, GABBR2, S1PR3, KCNS1, SLC6A1, NR4A1, IGF1, SGK1, ATP1B3, PRKCA, PRKG1, ITGA7, SCN5A, GRIN2A, THBS4, CD274, CASP1, GADD45A, ARL5B, RUNX2, EPHX2, RUNX3, P2RX5, PCSK6, ATP2B1, SYN2, KIT, CHRM2, EGFR, ZFAND5, FOS, SESN2, PACSIN1, MAPK3, IL21R, EPHB1, MAP3K8, KCNJ3, SLC6A11, SLC1A3, ADAM11, PTGER1, ARRB2, TCIRG1, CACNB3, GLRB, CTTN, FKBP5, FXYD7, ADM, PRKD1, ENPP2, KLF6, ADCY8, PRKAA2, PLCL1, SCN11A, RASD2, STAU1, NF1, SIGMAR1, AGT, HNRNPD, HTR3A, CDKN1A, FYN, SLC39A7, PLCB4, GPSM3, WNK1, NCAM1, RAB5A, MAPK8, LPAR1, ZFAND6, P2RY12, EPHB4, CRIP2, CHRNA7, SLC29A1, DISC1, BTG2, PICK1, EPB41L2, GHR, KCNA1, NOVA1, OPRK1, CDK5R1, IL18, STK39, POMC, TGFB1, MAOB, ZEB2, HSPA9, APP, TRPV1, PTAFR, GRK6, HMGB1, MAPK1, ERBB2, ITPR1, TACR1, VEGFA, IL1R1, PRKACB, CACNA2D2, TLR2, ERBB4, DLG4, NFKBIL1, CTXN3, CLCN6, MCF2L, GRIA1, CHUK, RTN4, GABRG2, ANXA1, NOTCH4, ATP6V1G2, TRPV3, KIF1A, MME, TMSB4X, SCN9A, NGFR, NOS3, ADRA2C, IL1RAP, EGFL8, FGF2, PTN, RELA, DICER1, P2RY1, ADCY5, TNFRSF1A, TCF19, GRK5, TRIM26, SLC18A2, PPP1R9B, SPTLC1, NTRK1, PAWR, AQP1, TNFAIP3, P2RX7, TLR5, PBX2, ADCY7, GRIK1, TRPV2, HNRNPU, MRGPRE, GRIA3, ADORA3, DLG2, BDNF, TAP2, VPS4A, GABBR1, TRPA1, RPS18, ADRA2A, AQP4, PLCB3, BAMBI, YY1, PTGS2, NTF3, RUNX1, EDNRA, GNG5, SLC15A2, ABCC3, BBS1, RGS4, ECE2, L1CAM, GRM4, NOS1, KCNJ8, PRX, NTRK2, GABARAPL1, PTGER2, PIK3CA, CALM2, PTGER3, GNAZ, PSMB8, MAP2K1, ICA1, RNF5, NLGN2, NTRK3, AGPAT1, MECP2, MTHFR, CALCB, PSMB9, SCN2A, CACNG2, GBP2, KCNA2, PLAUR, KCNK3, ATF6B, KCNK2, SCN8A, PCSK2, CNR1, GNAO1, NT5E, CAMK4, BBS4, GTF2H4, ADORA2B, RING1, STMN4, KCNQ2, PRKCE, CCHCR1, PIK3CB, VARS2, NPEPPS, PLCB1, MAPK10, NFKBIA, IFRD1, HSPB1, NR1H2, ETV1, EZR, GRIA2, PRRT1, SRR, CALCA, HRH3, GRK4, GABRB3, IL6ST, LAMA4, VPS52, CTSB, PLP1, CAMK2A, CAMK1, F2RL2, STARD13, PPARG, MMP24, GFRA2, HIF1A, SCN1A, KCNJ9, HSPA8, CALCRL, PIP5K1A, ANO1, LEPR, SCN2B, EGF, SRD5A1, NDN, IRF8, PER2, C5AR1, PRKD3, HSP90AB1, HDAC4, PIRT, GRIA4, PIP5K1C, CTSS, NEDD4L, MPZ, CALB1, CYP2E1, KLF11, GABRG3, CLOCK, UCP2, MAPT, CSK, MPDZ, FSTL1, LGALS1, EFNB2, SET, NR3C1, TRPM2, IL33, CSNK1A1, SPHK2, CDK5, NR2C2, CD14, ESR2, NAV2, FMR1, LST1, TUBB6, ADCYAP1, SYNPR, ATF3, SOD2, NQO1, ST8SIA1, SCG3, ACSL1, PMP22, CCL2, NEFH, NPB, CXCR4, ARRB1, GRN, NFKB1, MTDH, SHC1, ACE
